Paper: PMC12666319
Gene lists read by software from the paper's tables and supplementary files (Rummagene). Names were converted to human gene symbols, whatever the organism studied; row order is not kept.

Column: can-25-0587_table_s8_suppst8.xlsx-Sheet1-Unnamed_2
Genes (6): SYP, LHX2, ASCL1, KRT8, AR, NCAM1

Column: can-25-0587_table_s9_suppst9.xlsx-Sheet1-Table_S9_The_NE-lineage_sigatures_in_three_published_literatures
Genes (95): SYP, CAMK1D, NCAM1, FYN, EPHB2, ROR2, GNAL, SYNGAP1, ID2, GNAI1, CHRNA3, NEUROD1, E2F1, SPTBN4, FOXO6, L1CAM, WNT9A, SEMA4C, GNG4, E2F2, ROBO1, RND2, BRSK1, CHRNB2, FZD1, GPRC5B, PLXND1, UNC13A, TCF19, MARK1, SOX2, RIMS2, SOX4, INHBE, SF3A2, RRM1, NR2F1, SYT1, CDK5R1, ID4, SNAP25, PROM1, CDC20, RAB17, ORC3, BRINP1, PAK3, INSM1, DPYSL2, LMO4, CCNE2, TOX, GAD1, B4GALT5, PTK7, AGT, ITM2C, SEMA6C, NFATC4, PROX1, HOXD10, TUBB2B, HDAC2, PLXNA2, RACGAP1, LHX2, S100A9, SEMA4F, MAP2, ITGA3, FKBP1B, ARHGEF2, ETV5, ARSB, NKX2-2, MFSD2A, EZH2, ECT2, NEGR1, E2F3, KIF1A, S1PR2, DPYSL3, DLG4, NKX2-1, TIAM1, RASAL1, KDM2B, CEBPB, NRCAM, GFI1, ZSWIM4, APBB1, FGFR4, ADRA2B

Column: can-25-0587_table_s9_suppst9.xlsx-Sheet1-Unnamed_1
Genes (67): RREB1, SIX1, ASCL1, NFIC, FOXA2, MYT1, NOC4L, BCL6, CEBPA, BARX2, LMX1B, INSM1, EHF, TBX3, NFATC2, NFE2L2, OLIG3, RUNX1T1, HES6, ZIC5, ELK3, CEBPB, SNAI3, PPP1R13L, TCF3, SOX1, PBRM1, UTF1, MTA1, PCBP4, HOXD3, DACH2, E2F2, HOXD8, HOXD4, SOX5, CRAMP1, NR0B2, ZIC2, SOX11, ERF, VDR, SMARCB1, KCNIP3, ESRRB, TOX, MYB, ZFHX2, RUNX1, RCOR2, BMAL2, TRPS1, SOX9, ASH2L, PAX9, PROX1, RFX3, DNMT1, RERE, MECP2, AEBP2, TFDP1, GTF2I, HSF2, ONECUT2, MEIS2, TGIF1

Column: can-25-0587_table_s9_suppst9.xlsx-Sheet1-Unnamed_2
Genes (583): MCM4, PHYHIPL, CIB2, PBK, UBE2S, CDCA2, DUSP26, ITGB3BP, OGDHL, FOXD1, NSG2, HOXA11, DSCC1, RANBP1, VWA5B2, CLVS1, HS3ST6, ELAVL4, LRRC20, FOXA2, PLS1, CENPK, SKA3, CHAF1A, ZNF530, TRIM59, SAMD1, MCM10, TIGD3, ADD2, ETNK2, CENPF, ENHO, SOX4, PLEKHG4, TUBB2B, AUNIP, TAGLN3, NDST4, SYN2, CDK5R1, CIT, SLC6A20, SHD, GRM8, KLHL32, NKX2-1, STMN2, TNNT1, ABLIM2, ZIC2, ENO2, STMN1, DBF4, CEP55, ADRA2C, ZNF695, CHGA, ERCC6L, INCENP, CEP250, SCGB2A1, RNASEH2A, KCNK3, PLK4, KIF4A, CENPU, DTX1, SHISA2, MGAT5B, FGF9, NAV2, KNTC1, CCZ1B, NUP62CL, TROAP, ARHGEF39, WDHD1, KIF19, CSPG5, GRM4, CAMK2N2, KIF11, CHAF1B, ZFHX2, RAB39A, GRIN2D, MBD3, CCNE2, RUMY4, CACNA1E, CCNA2, HEPACAM2, BAALC, DIAPH3, CENPO, SLC12A5, CCDC28B, SYT4, PFKFB2, KIFC1, RUNDC3A, UBE2C, CRTC1, CDC7, DLL3, CCNF, RMI2, MYL6B, CELF4, HMMR, OPRD1, TLCD3B, CDC45, DISP2, E2F7, MKI67, KIAA1958, SRRM3, HMGN3, SEZ6, MAST1, NEK2, C21orf58, LKAAEAR1, NCAPG2, MRAP2, OSBPL6, ADAM22, MAD2L2, DLGAP1, NASP, CENPV, TULP4, KCNH7, ATP1A3, PAFAH1B3, AURKB, TLE6, FHAD1, CBLN2, INA, GNG4, FMN2, SRXN1, SPEF1, SNCAIP, LY6H, ECT2, ATAD2, RIMS2, KCNJ6, GTSE1, HJURP, ORC1, UCHL1, RRM2, CDCA3, CDT1, BSN, NRXN1, FANCA, ST6GAL2, L1CAM, DHFR, KCNH3, TMEM151A, EFNB3, PCSK1N, TRAIP, CABP7, CDK1, SPTBN4, ZMYND10, CKAP2L, CCDC138, BEX2, NDC80, HMGN2, FRMPD2, DLX4, SYT5, ZSWIM5, SMOC1, FANCG, PGBD5, TMEM169, EZH2, RFC5, INSM1, DBH, MND1, PSIP1, CHML, NCAPH, TK1, HCN2, CHGB, NKX2-2, TPGS2, FAM161A, PTTG1, NOL4, POLD1, SCN3A, SKA2, CENPI, HAUS8, DNMT1, EID2B, ZNF77, DPYSL5, RIMS4, BRIP1, MTCL3, NOS1AP, WDR62, ERC2, CACNA1A, PARPBP, SCN2A, CTHRC1, EXO1, TYMS, CENPM, CAD, RAB3A, SYNGR4, RIPPLY3, KCNH2, MCM7, MMP24, KIF1A, KNSTRN, CA10, CDC25C, BRSK1, AGBL4, CDKN2A, RTBDN, QPCT, UBE2T, DDX11, RTKN2, SLC36A4, FBXO43, PCBP3, GPR19, CHRNA3, ACYP1, ZFP69B, TMEM176A, FAM111B, DEPDC1B, QSOX2, EFNA3, LHFPL5, DPYSL3, SCAMP5, ZMAT4, TOX3, CDKN2D, STIL, RNF182, CDKN3, CHEK1, NRCAM, UNC13A, CENPE, CDC25A, WDR76, PRPH, BEX1, TMEM63C, CADPS, CDKAL1, CHRNB2, SCGN, TFDP1, AK7, LMNB1, PTPRN, DNAJC6, NUDT1, CDC20, PCSK1, CDC6, CEP131, CHD5, TMPRSS3, ABHD8, ADAMTS18, MAP6, PRIM1, KIF18A, KSR2, REEP1, GPR12, SLC35D3, IQGAP3, CRMP1, ASPM, APLP1, ACBD7, SHISA8, ATAD5, POU3F2, CARHSP1, RHBDL3, NUF2, TMEM198, ZWINT, C1QL1, RNFT2, GNAZ, STMN3, TUBB3, MYBL2, ST18, FAM171A2, TRIM9, EFR3B, PKMYT1, UNC79, RACGAP1, CCDC187, PHF19, TIMELESS, FABP6, SYP, DTL, ESPN, SIX2, AURKA, SCN3B, SPAG5, NRSN1, KIF2C, LHX2, SKP2, TMPO, XXYLT1, CDKN2C, KIF23, SYT1, CENPA, SEZ6L, PIF1, GINS2, DNAJC9, GGH, CDCA5, BUB1, AMH, ACTL6B, SNAP25, MNX1, RAB3C, GAS2L3, MEST, ARK2C, MCM5, TMEM74, LMO3, FEN1, CLDN9, SH3GL2, SLC18A1, ELAVL3, KPNA2, NPC1L1, GPRIN1, SCG2, PRC1, EME1, CA8, GINS3, RNF183, ASCL1, DCX, DAPL1, GINS1, CHD7, SEC11C, MTFR2, ORC6, DRD2, CEL, USP27X, SCN8A, CELSR3, ARHGAP11A, DLGAP5, PCSK2, PSRC1, CBX2, FANCC, KIF5A, TRIP13, PRR19, DLGAP3, NR0B2, CDK5R2, LIG1, ANK1, BEND5, ESCO2, E2F8, TMEM145, FOXM1, MANEAL, GCK, FBXL16, TOP2A, GPC2, ERFE, ADAM23, KIF20A, CRYBA2, LCN15, NMU, BUB1B, CDH2, CDC34, CENPH, CASP2, CLSPN, SMC2, HCN3, FBXO5, MELK, INSM2, NEURL1, SMARCA4, SYN1, IGF2BP3, SPC24, RFC2, CNTN2, IL17RB, KCNB2, CELSR2, PLK1, IQCC, RAD54L, DNER, AMER3, REEP2, KIF14, NPPB, TTLL6, TEKT2, BIRC5, SNCB, TCF19, MEX3A, SYT13, ASXL3, GOLGA7B, MCM6, ADGRB3, ADCYAP1, CHEK2, MAD2L1, RDM1, HES6, CTXN1, ESPL1, PCCA, CEP72, CKS1B, DNAJC12, CCDC34, FSD1, PROX1, TCFL5, MAPK8IP1, UHRF1, KCNK9, RFX2, DYNC2I2, L2HGDH, DONSON, CNIH2, MAP3K9, GDAP1, DPF1, OIP5, PAQR4, POLA2, FRMD5, MLLT11, LSM7, MCM3, STMN4, FAM178B, RGS7, DNMT3A, NEFL, PEX5L, CKAP2, DSN1, LMNB2, DIRAS2, HPCA, ONECUT2, NUSAP1, GNAO1, NPTX1, CBX1, CXXC4, FANCI, CENPW, PARP2, CCNB2, CRABP1, SPC25, TICRR, XRCC2, ABCC8, AP3B2, PCNA, E2F1, CFAP61, MIS18A, RFC4, ASF1B, CPT1C, RIBC2, CACNA1B, NKAIN2, PNMA6A, CDCA4, LIN9, XKR7, CPLX2, MACROD2, CCNB1, NAT16, PEG10, SKA1, CDCA8, ADGRB2, CELF3, RAD51AP1, ASPHD1, SCG3, IGFBPL1, TPX2, MYT1, TENM3, PLEKHG4B, SPDL1, DSCAML1, ACAA2, STOX1, NKD2, TTLL10, ZIC5, BSND, POC1A, KIF18B, DEPDC1, SLITRK6, E2F2, CTPS1, TMEM61, CKS2, GRIK3, VGF, MCM2, RTN1, STX1A, SHOX2, SRRM4, SUPT16H, SRGAP1, FADS1, ATOH7, BRCA1, SOX11, ZNF367, CHST8
